Paper: PMC10918828
Gene lists read by software from the paper's tables and supplementary files (Rummagene). Names were converted to human gene symbols, whatever the organism studied; row order is not kept.

Column: bi3c00568_si_002.xlsx-Hits_pro-N3pU_vs_DMSO_no_infe-Gene_names
Genes (180): A2M, ABCB1, ABHD10, ABHD11, ABHD6, ACP2, ACSL1, ACSL3, ADAM10, AGRN, AHNAK2, AIG1, ALPL, ANO10, ANXA6, APOB, ATP5PD, BDH1, CCN1, CCPG1, CD63, CD70, CES2, CHPF2, CLN3, CLN5, COX17, COX5A, CPA4, CPD, CPT1A, CREG1, CTSA, CTSB, CTSC, CTSD, CTSL, CTSZ, CXCR4, CYB5B, CYBRD1, CYP51A1, DDX28, DHCR24, DHCR7, DNASE2, DPM1, DPP7, DSG1, DSP, ECE1, ECH1, ECSIT, EDIL3, EMD, FADS2, FAM3C, FBN1, FDFT1, FKBP10, FKBP8, FTH1, FTL, FUCA2, GAA, GBA1, GGH, GLB1, GNS, GPNMB, GPRC5A, HIGD2A, HLA-A, HMGCL, HMOX1, HMOX2, HSPA5, HSPG2, HYOU1, IBA57, IFITM3, IL6ST, ITGA2, ITGA5, ITPRIP, KRTCAP2, LAMP1, LAMP2, LDLR, LGALS3BP, LIPA, LMBRD2, LOX, LPCAT3, LRP8, M6PR, MAP7D1, MCAM, MRPL17, MRPL50, MRPS31, MT-CO2, MT-ND4, MTX3, NCSTN, NDUFA9, NDUFAF4, NDUFV2, NFXL1, NPC1, NSDHL, PCK2, PCSK9, PDIA4, PFKM, PGRMC2, PI4K2A, PLA2G7, PLD3, PNPLA4, PNPLA6, PODXL, PPME1, PPT1, PRCP, PRKCSH, PSAP, PTGES2, PYCR1, RAB18, RAB5B, RAB9A, RDH14, RETSAT, RHOF, S100A10, SCARB1, SCARB2, SCD, SCPEP1, SDCBP, SEC61A1, SEC61B, SEC61G, SEL1L3, SELENOS, SLC1A4, SLC1A5, SLC25A20, SLC25A22, SLC25A4, SLC33A1, SLC38A2, SLC39A1, SLC6A9, SLC7A1, SLC7A11, SMPD1, SPCS3, SQLE, STX4, TECR, TFB1M, TIMMDC1, TMEM106B, TMEM14C, TMEM168, TMEM87A, TMPO, TMTC3, TMUB1, TOR1B, TPBG, TPP1, TRMU, UQCC2, VAMP8, VIM, VMP1, ZDHHC13

Column: bi3c00568_si_002.xlsx-Hits_pro-N6pA_vs_DMSO_no_infe-Gene_names
Genes (110): ABHD10, ABHD11, ABHD6, ACP2, AHNAK2, ANXA6, APOB, ATP9A, BEND5, BTN2A1, CCPG1, CD63, CD70, CES2, CLN3, CLN5, COQ9, COX15, CREG1, CTSA, CTSB, CTSC, CTSD, CTSL, CTSZ, CXCR4, CYB5B, CYBRD1, DERL1, DHCR7, DHRS7, DNASE2, DPP7, EBP, ECE1, ECH1, EDIL3, EMC2, EMD, ENDOD1, FAM3C, FASTKD2, FDFT1, FTH1, FTL, GAA, GBA1, GGH, GLB1, GNS, GPNMB, GYG1, HSPA13, HSPA5, IBA57, IL6ST, KRTCAP2, LAMP1, LAMP2, LIPA, M6PR, MCAM, MPDU1, MRPL17, MRPL27, MRPL4, MRPL43, MRPL50, MRPS31, MYADM, NCSTN, NDUFAF4, NDUFV2, NFXL1, NPC1, PGRMC2, PIP4P1, PLA2G7, PLD3, PNPLA4, PPME1, PPT1, PRCP, PRKCSH, PSAP, PTGES2, PTGS2, RAB5B, S100A10, SCAMP2, SCARB1, SCARB2, SCPEP1, SDCBP, SELENOS, SLC1A4, SLC38A2, SLC39A1, SLC7A1, STX4, TMEM106B, TMEM14C, TMEM87A, TMUB1, TPBG, TPP1, TRMU, VAMP8, VIM, WLS

Column: bi3c00568_si_002.xlsx-Hits_proN3pU_infe_WT_vs_DMSO_WT-Gene_names
Genes (60): ABHD10, ABHD11, ABHD6, ACP2, APOB, ATP9A, BEND5, CD63, CES2, CLN3, CREG1, CTSA, CTSB, CTSC, CTSD, CTSL, CTSZ, DNASE2, DPP7, ECE1, EDIL3, FTH1, FTL, GLB1, GNS, GPNMB, IFITM3, LAMP1, LAMP2, LIPA, M6PR, MCAM, MGLL, MIF, PFKM, PFKP, PLA2G7, PLD3, PNPLA4, PPME1, PPT1, PRCP, PSAP, SCARB1, SCARB2, SCD, SCPEP1, SCRN3, SDCBP, SLC1A4, SLC38A1, SLC38A2, SLC39A1, SQLE, TMEM106B, TMEM14C, TMUB1, TPBG, TPP1, VAMP8

Column: bi3c00568_si_002.xlsx-Hits_proN6pA_infe_WT_vs_DMSO_WT-Gene_names
Genes (60): ABHD10, ABHD11, ABHD6, ACP2, APOB, BTN2A1, CD63, CDC42, CES2, CLN3, CMPK1, CREG1, CTSA, CTSB, CTSC, CTSD, CTSL, CTSZ, DCAF7, DNASE2, DPP7, EBP, EDIL3, FTH1, FTL, GNS, GPNMB, GYG1, KTI12, LAMP1, LAMP2, LIPA, MAP7D1, MPDU1, PLA2G7, PLD3, PNPLA4, PPME1, PPT1, PRCP, PRKCSH, PSAP, RHOA, RHOB, RHOC, RHOF, RHOG, RSRC2, SCARB1, SCARB2, SCPEP1, SLC38A1, SLC39A1, STIP1, TMEM106B, TMEM14C, TMUB1, TPBG, TPP1, VAMP8

Column: bi3c00568_si_002.xlsx-Hits_proN3pU_infe_WT_vs_Mutant-Gene_names
Genes (7): ANP32E, GRIPAP1, NTMT1, OTULIN, TNS4, TUBA1A, UBE2T
